Paper: PMC7044318
Gene lists read by software from the paper's tables and supplementary files (Rummagene). Names were converted to human gene symbols, whatever the organism studied; row order is not kept.

Column: 41598_2020_60595_MOESM2_ESM.xlsx-Table_S1-Transcription-related_Genes
Caption: Supplementary Table 1
Genes (433): A4GALT, AACS, ADA, ADH1A, ADH1B, ADH1C, ADM, ADRB2, AFP, ALDOB, ALPL, ALX4, AMH, ANPEP, APC, APLP1, APOA1, APOA2, APOA4, APOB, APOC2, APOC3, APOD, APOE, APP, ARF3, ARID3A, ARID5B, ATF3, ATF4, ATF5, ATF6, ATP4A, BACH1, BACH2, BARHL1, BARHL2, BARX1, BARX2, BAX, BAZ1B, BBC3, BCAT1, BCR, BGLAP, BPTF, BRCA1, BRPF1, BTK, C4BPA, CAPNS1, CASP1, CCL2, CCL4, CCL5, CD19, CD2, CD22, CD34, CD3E, CD4, CD40, CD40LG, CD79A, CD82, CD8A, CD8B, CDC25A, CDC25C, CDC5L, CDC6, CDH1, CDK4, CDKN2B, CDX2, CEBPA, CEBPB, CEBPE, CEBPZ, CETP, CFTR, CHAT, CIITA, COL7A1, COX6B1, COX7A1, CRP, CSF2, CSF3, CTNNB1, CXCL2, CXCL3, CXCL8, CXCR4, CYC1, CYP21A2, CYP24A1, CYP3A4, DAP, DBH, DBP, DES, DHFR, DLX1, DLX2, DLX3, DLX4, DLX5, DLX6, E2F1, E2F2, E2F3, E2F4, E2F5, E2F6, EBF2, EDN1, EGFR, EGR1, EGR2, EIF2A, EIF4E, ELF1, ELF2, ELF4, ELN, ELP1, EN1, EN2, ENO1, ENO3, EOMES, EPO, EPOR, ERCC3, ESRRG, ESX1, F8, FANCC, FAS, FASLG, FASN, FCGR1A, FN1, FOSL1, FOXD1, FOXN3, FOXP2, FTMT, FURIN, GADD45A, GAPDH, GAST, GATA6, GBX1, GBX2, GFAP, GH2, GNRH1, GSC, GSC2, GSTP1, GUCY2C, GYPA, GYPB, GYPC, GZMB, H2BC21, HAMP, HAND2, HLTF, HMBS, HMX1, HNF4A, HNRNPC, HNRNPU, HOXB2, HOXB4, HOXD9, HPRT1, HPX, HSP90AB1, HSPA1A, HSPA5, HTATIP2, IAPP, ICAM1, IDO1, IFI6, IFIT2, IFITM1, IFNA1, IFNA10, IFNA2, IFNB1, IFNG, IGF2, IGFBP1, IGFBP3, IGH, IL13, IL1B, IL2, IL2RA, IL2RB, IL3, IL4, IL4R, IL5, IL6, INS, INSR, IRF1, IRF2, IRF3, IRF7, IRX1, ISG15, ITGA2B, ITGAM, ITGAX, ITPRIP, KLF12, KLK15, KRT17, KRT18, LBX1, LCK, LDLR, LHX1, LHX5, LIPC, LMX1A, LMX1B, LPL, LRP1, LTA, LYN, MAFG, MAFK, MAG, MAPK8IP1, MAZ, MBP, MC2R, MDM2, MEOX1, MEOX2, MET, MIP, MITF, MIXL1, MKRN3, MLC1, MMP1, MMP2, MMP3, MMP7, MMP9, MSH2, MT1F, MT1G, MT2A, MYL3, MYOG, NCOA3, NCOR1, NCOR2, NEUROD1, NFKB1, NFKBIA, NKX2-2, NKX3-2, NKX6-1, NKX6-2, NPHS1, NPY, NR0B1, NR1D1, NR1H2, NR1H4, NR1I2, NR3C1, NR4A2, NR5A2, NR6A1, NUMA1, ORC1, OTC, OXT, PATZ1, PAX6, PBX1, PBX2, PBX3, PCDHGB4, PCNA, PDGFA, PDGFB, PDX1, PFKM, PGAM2, PGK1, PHOX2A, PHOX2B, PIM1, PITX2, PKNOX1, PLAT, PLOD1, PODXL2, POLR2A, POU4F1, POU4F2, POU4F3, POU5F1, POU6F1, PPARA, PPARD, PRM1, PRM2, PROK2, PSEN2, PSG1, PSG11, PSG3, PSG5, PSG6, PTH, PTHLH, RARB, RARG, RPL10, RPL7A, RXRG, S100A2, SAA2, SAFB, SATB1, SELE, SELP, SERPINA2, SERPINE1, SERPING1, SESN1, SFN, SHOX, SHOX2, SI, SLC5A1, SMAD1, SMAD2, SMAD3, SMAD4, SMAD5, SMAD6, SMAD7, SMOC1, SNAI2, SNRPN, SOCS1, SOD2, SOX15, SOX4, SPINK1, SPN, SPRR1A, SPRR2A, SREBF2, SRSF2, SRY, STAR, STAT5A, STAT5B, STAT6, SYN1, TAL1, TBCB, TBX18, TBX19, TBX2, TBX20, TBX3, TBX6, TEF, TERT, TF, TFF2, TGFA, TGFB1, TGFB2, TGFB3, TGM3, TH, TIMP1, TKT, TLR4, TLX1, TLX2, TNF, TNFAIP3, TNFAIP6, TNNC1, TNNC2, TNP2, TOP1, TOP2A, TOP2B, TOPORS, TP53, TPI1, TPO, TRA, TRIM22, TSHB, TTF1, TYROBP, UCN3, UNG, UPK1A, USF2, VCAM1, VDR, VEGFA, VIP, WARS1, YWHAE, ZBTB32, ZBTB6, ZHX1, ZNF143, ZNF281, ZNF76

Column: 41598_2020_60595_MOESM4_ESM.xlsx-Table_S3-Gene
Caption: Supplementary Table 3
Genes (1603): ABCA2, ABCC10, ABCE1, ABHD4, ABR, ABTB1, ACAD9, ACADM, ACADVL, ACAT1, ACAT2, ACIN1, ACSM3, ACSS2, ACTL6A, ACTN1, ACTN4, ACTR10, ACTR1A, ACTR6, ADAM8, ADAR, ADCY4, ADCY7, ADPGK, ADSL, AGPAT1, AGPS, AGTPBP1, AGTRAP, AHSA1, AIF1, AIM2, AK2, AK3, AKAP13, AKAP7, AKR1C3, ALDH3B1, ALDOA, ALG13, ALG5, ALKBH3, ALKBH6, AMDHD2, AMT, ANAPC10, ANAPC13, ANAPC4, ANKFY1, ANKMY1, ANKMY2, ANKRD11, ANKRD12, ANKRD49, ANKS1A, ANP32B, ANXA1, AOAH, AP1B1, AP1G2, AP1M1, AP2A2, AP3D1, AP3S1, APAF1, APBA3, APBB1IP, APBB3, APIP, APLP2, APOO, ARAF, ARFGAP1, ARHGAP1, ARHGAP24, ARHGAP4, ARHGAP9, ARHGEF2, ARID3A, ARID3B, ARL6IP5, ARMCX6, ARPC1A, ARPC2, ARPC3, ARV1, ASB6, ASCC1, ASNSD1, ATG16L2, ATG2A, ATG3, ATG4A, ATG4C, ATP2A2, ATP6AP1, ATP6V0A1, ATP6V0B, ATP6V0D1, ATP6V0E1, ATP6V1D, ATP6V1E1, ATP6V1F, ATP6V1G1, ATPAF1, ATXN2, ATXN7L3, AVIL, AXIN1, B2M, B4GALT4, BANP, BCCIP, BCKDK, BEST1, BEX2, BEX4, BEX5, BICD2, BIN3, BLCAP, BLM, BLOC1S1, BLVRA, BNIP1, BNIP3, BOLA2, BOLA3, BRD10, BRD2, BRI3, BRPF1, BSDC1, BTBD10, BTBD7, BTD, BTF3, BTG2, BTLA, BTN3A1, BUD31, BZW2, C18orf21, C19orf53, C1orf122, C1orf162, C1orf35, C5orf24, C9orf78, CA4, CACNA2D4, CALCOCO1, CALM2, CALML4, CAMK2G, CAMTA2, CAPN3, CARD8, CARD9, CASC3, CASP1, CASP3, CBX4, CBX6, CBX7, CC2D1B, CCDC112, CCDC12, CCDC14, CCDC146, CCDC149, CCDC17, CCDC25, CCDC34, CCDC59, CCDC66, CCDC71, CCDC77, CCDC90B, CCDC91, CCDC97, CCL3, CCND3, CCNH, CCNI, CCNK, CCT2, CCT6A, CCT8, CD14, CD160, CD163, CD226, CD300A, CD37, CD3D, CD3G, CD52, CD58, CD84, CD93, CDC16, CDC26, CDC42SE1, CDC50A, CDC5L, CDK5R1, CDK5RAP3, CDV3, CEBPB, CEBPD, CEBPG, CEBPZ, CENPN, CEP350, CETN2, CFAP68, CFDP1, CFLAR, CFP, CHCHD3, CHCHD4, CHCHD7, CHD2, CHD8, CHFR, CHKB, CHMP4A, CHMP5, CIDEB, CINP, CISD1, CKAP4, CKAP5, CKLF, CKS1B, CKS2, CLC, CLCN7, CLDN9, CLEC4A, CLEC4D, CLEC9A, CLN3, CLNS1A, CLPX, CLTB, CMAS, CMTM2, CNBP, CNNM3, COASY, COIL, COL18A1, COMMD1, COMMD10, COMMD3, COMMD6, COMMD8, COMTD1, COPA, COPS3, COPS4, COPS5, COPS8, COQ2, COQ5, CORO7, COX17, COX19, COX4I1, COX5B, COX6A1, COX6C, COX7A2, COX7B, COX7C, COXFA4, CPEB2, CPEB3, CPEB4, CPNE1, CPSF1, CPT1B, CR1, CRBN, CRIPT, CRYZ, CRYZL1, CSAD, CSE1L, CSF1R, CSF3R, CSNK1D, CSNK1E, CST3, CSTF3, CTBS, CTDSP1, CTNNA1, CTNS, CTRL, CUEDC1, CUTC, CWC15, CWF19L2, CXCR4, CYBA, CYLD, D2HGDH, DAB2, DAD1, DAGLB, DAPK2, DARS1, DBI, DBN1, DBNL, DCP1A, DCTN6, DCUN1D1, DCUN1D5, DDIT4, DDX1, DDX10, DDX23, DDX47, DDX50, DEDD2, DEF6, DEK, DENND1C, DENND3, DENR, DERA, DGAT1, DGKQ, DHRS1, DHRS12, DHX16, DHX29, DHX33, DHX34, DIP2B, DKC1, DLD, DNAH1, DNAJA1, DNAJA2, DNAJB11, DNAJC15, DNAJC5, DNAJC7, DNAJC8, DNAJC9, DNHD1, DOK3, DPH3, DPH5, DPM1, DPP3, DPP9, DPY30, DRC2, DRC9, DRG1, DTWD1, DTX2, DTX3L, DUSP1, DUSP12, DVL3, DYNC1H1, DYNLT1, DYNLT3, DYRK4, E2F3, E4F1, EAF2, EBNA1BP2, ECHDC1, EDC4, EEF1B2, EEF1D, EEF1E1, EFEMP2, EFHD2, EGLN2, EHD1, EIF2A, EIF2B4, EIF3D, EIF3E, EIF3M, EIF4A2, EIF4B, EIF4G3, ELF2, ELF4, ELMO3, ELMOD2, ELP2, EMG1, EMILIN2, EML3, EML4, ENO3, ENOPH1, ENSA, ENY2, EP300, EPM2AIP1, EPN1, EPS15, ERCC5, ERGIC2, ERH, ESD, ETFA, ETV3, EXOC7, EXOSC1, EXOSC3, EXOSC7, EXOSC8, EXOSC9, EXT1, EXTL3, F8A1, FADD, FAM107B, FAM131A, FAM133B, FAM156A, FAM3A, FAM53B, FAM53C, FANCG, FASN, FASTK, FBL, FBLN5, FBXL6, FBXO46, FBXO8, FBXW11, FCER1A, FCER1G, FCGRT, FCN1, FCSK, FERMT3, FES, FGD3, FGFRL1, FGL2, FHOD1, FKBP3, FLOT1, FLOT2, FMNL1, FMNL2, FOXJ2, FPR1, FRAT1, FRAT2, FRG1, FSAF1, FUNDC1, FXR1, FYTTD1, GAA, GALK1, GALNT4, GATAD2A, GATAD2B, GBA1, GCLM, GDAP2, GDI2, GDPD3, GDPD5, GEMIN6, GFOD1, GGA3, GGNBP2, GGPS1, GHDC, GHRL, GIMAP7, GLOD4, GLRX, GMEB1, GMEB2, GMFG, GMIP, GMPPA, GNAI2, GNB4, GNL1, GNL2, GNL3, GNPAT, GNS, GOLGA1, GOLGA5, GORASP1, GPBP1, GPR108, GPR132, GPR137, GPR18, GPR65, GRIPAP1, GRK6, GRN, GRPEL1, GRPEL2, GRSF1, GTF2A2, GTF2B, GTF2E2, GTF2F2, GTF2H5, GTF3C2, GTF3C5, GTPBP4, GYPE, GYS1, GZMA, H2AZ1, H2BC11, H3-3B, HACL1, HAT1, HCK, HCLS1, HDAC2, HDDC2, HDHD2, HECA, HELZ, HERC1, HGS, HIBCH, HIGD1A, HINT1, HIP1, HIVEP1, HK3, HLA-A, HLA-B, HLA-F, HMGB2, HMGCS1, HMGN1, HNRNPL, HNRNPU, HPRT1, HSH2D, HSP90AA1, HSPA14, HSPA1B, HSPA1L, HSPA6, HSPA8, HSPD1, HSPE1, HSPH1, HTRA2, HYCC2, HYLS1, IAH1, IBTK, ICAM3, ICOS, IDH3G, IDS, IER3, IFNGR2, IFT74, IGBP1, IGF2R, IGFBP7, IKBKB, IKBKG, IL10RA, IL10RB, ILF2, IMPA2, ING2, ING3, INPP4B, INPPL1, INSIG2, INTS1, INTS12, INTS15, INTS3, IQSEC1, IRAK1, IRF2BP2, IRF9, ISCA2, ISG20L2, ISY1, ITGA5, ITGAL, ITGAM, ITGB2, ITGB3BP, ITIH4, ITPK1, ITPR3, IVD, IWS1, JRK, JUND, KARS1, KATNA1, KATNB1, KATNIP, KCNH3, KCNMB1, KCTD12, KCTD13, KCTD21, KCTD5, KIAA0513, KIAA1143, KIAA2013, KIF13B, KIF1B, KIF2A, KIR2DL3, KIR2DL4, KIR3DL1, KLF2, KLF6, KLHDC3, KLHDC8B, KLHL12, KLHL21, KLHL22, KLRB1, KPNA4, KPNA6, KRCC1, KTN1, LAMP1, LARP7, LATS2, LBR, LCP2, LDHB, LEPROT, LEPROTL1, LILRB3, LITAF, LLGL1, LMF2, LMNB1, LMTK1, LPP, LRP1, LRP3, LRPAP1, LRRC14, LRRC3, LRRC8D, LRWD1, LSM1, LSM14A, LSM3, LSM5, LSM7, LSM8, LTB4R, LTBR, LTV1, LXN, LY96, LYAR, LYG1, LYN, LYPLA1, LYPLAL1, LYRM2, LZIC, LZTR1, MAGOH, MAN2A2, MAN2C1, MAP3K11, MAP4K2, MAP4K4, MAP4K5, MAPK14, MAPK8IP3, MAPKAPK5, MAST3, MAZ, MBD6, MBOAT1, MBP, MCEE, MCTP2, MCTS1, MDH1, MEA1, MED10, MED12, MED13L, MED15, MED20, MED28, MED6, MEGF9, MEMO1, METAP1, METAP2, METTL5, MFN2, MGAM, MGAT1, MGAT4A, MGST2, MGST3, MICAL1, MICALL1, MIDN, MIS12, MITD1, MIX23, MKNK1, MKNK2, MLKL, MLLT6, MLX, MMP25, MNT, MON1B, MOV10, MPDU1, MPHOSPH10, MPHOSPH6, MRPL1, MRPL13, MRPL14, MRPL15, MRPL17, MRPL18, MRPL21, MRPL22, MRPL24, MRPL3, MRPL32, MRPL33, MRPL35, MRPL36, MRPL39, MRPL40, MRPL42, MRPL43, MRPL45, MRPL46, MRPL47, MRPL48, MRPL50, MRPL51, MRPS17, MRPS18C, MRPS21, MRPS22, MRPS23, MRPS28, MRPS31, MRPS33, MRPS7, MRPS9, MSH6, MST1, MTA1, MTCH1, MTCP1, MTF1, MTHFR, MTHFS, MTIF2, MTIF3, MTMR3, MTMR4, MUS81, MUSTN1, MVP, MXD3, MXD4, MYB, MYBPC3, MYD88, MYH9, MYL6, MYO18A, MYO1F, MYO1G, MYO9A, MYO9B, MZF1, NACA, NADSYN1, NAE1, NAGPA, NANS, NAP1L4, NBEAL2, NCBP1, NCF4, NCK1, NCSTN, NDC80, NDST2, NDUFA1, NDUFA13, NDUFA8, NDUFA9, NDUFAB1, NDUFAF2, NDUFB2, NDUFB3, NDUFB5, NDUFB6, NDUFC1, NDUFS3, NDUFS4, NDUFS5, NDUFV2, NEDD8, NET1, NFAT5, NFE2, NFKBIA, NFU1, NGDN, NGRN, NHERF1, NICN1, NIF3L1, NISCH, NIT2, NKAP, NLRC5, NLRP1, NLRP12, NLRP6, NLRX1, NMD3, NME1, NME1-NME2, NME3, NME7, NMNAT1, NOL11, NOL12, NOL7, NOL8, NOTCH1, NPEPL1, NPHP4, NR1H2, NRBP2, NSD1, NSFL1C, NSMCE1, NSMCE2, NSMCE4A, NTAN1, NTNG2, NUCB2, NUCLEOLIN, NUDT1, NUDT2, NUDT3, NUDT5, NUP107, NUP133, NUP37, NUP88, NXF1, OBI1, OCIAD2, ODAD4, OMA1, OPTN, ORAI2, ORAI3, OSBPL5, OSCAR, OSGEPL1, OSM, P2RX1, P4HB, PABPN1, PADI4, PAG1, PAK1IP1, PANK4, PAPSS2, PARK7, PARL, PARP10, PCBP1, PCM1, PCMT1, PCMTD1, PCNT, PCSK7, PDCD10, PDCD4, PDCD5, PDCL3, PDE1B, PDHB, PDS5A, PDXK, PEPD, PFDN5, PFKFB4, PGD, PGS1, PHACTR2, PHACTR4, PHF1, PHKA2, PI4KB, PIAS4, PIGC, PIGF, PIGG, PIGP, PIGT, PIK3CD, PILRB, PISD, PITPNM1, PKD1, PKIA, PLA2G4B, PLCB2, PLCD1, PLEKHB2, PLEKHG3, PLEKHM1, PLEKHM2, PLOD1, PLRG1, PMPCB, PNKP, PNN, PNPLA6, PNRC2, PODN, POFUT2, POLB, POLE3, POLE4, POLG, POLR1E, POLR2A, POLR2B, POLR2G, POLR3C, POLR3GL, POMP, POR, POU2F1, PPA1, PPA2, PPBP, PPCS, PPHLN1, PPIG, PPIH, PPM1F, PPM1K, PPM1M, PPP1R14B, PPP1R3E, PPP1R7, PPP2R2A, PPP2R3C, PPP2R5C, PPTC7, PPWD1, PRDX1, PRDX4, PRICKLE4, PRIM1, PRKCD, PRKD2, PRMT1, PRPF18, PRPF3, PRPF38A, PRPS1, PRR14, PSD4, PSMA2, PSMA3, PSMA4, PSMA5, PSMA6, PSMB1, PSMB6, PSMB7, PSMC1, PSMC2, PSMC3, PSMC6, PSMD14, PSMD6, PSME2, PSME3, PSMG1, PSTPIP1, PTCD1, PTOV1, PTPN1, PTPN4, PTPRA, PTPRE, PTRH2, PWP1, PXK, PXMP4, R3HDM2, RAB11A, RAB12, RAB21, RAB24, RAB27A, RAB32, RAB33A, RAB37, RAB40C, RAB6A, RABGGTB, RABL3, RAC2, RAD21, RAD51C, RAD9A, RALA, RAN, RAPGEF6, RAPGEFL1, RARS1, RASA2, RASGRP2, RASGRP4, RASSF1, RASSF7, RB1CC1, RBCK1, RBIS, RBM17, RBM18, RBM23, RBM33, RBM34, RBM42, RBM45, RBM5, RBMX2, RBP7, RBX1, RCAN1, RCN1, RDH14, RDH5, REC8, REEP5, RELB, REM2, REXO1, REXO2, RFC2, RFC4, RGL2, RGS14, RGS19, RGS2, RHBDD2, RHBDF2, RHOG, RHOT2, RIC8A, RIOK2, RIT1, RNF20, RNF216, RNF31, RNF38, ROBO3, ROCK1, RPA2, RPA3, RPAIN, RPAP3, RPGR, RPIA, RPL10A, RPL11, RPL12, RPL17, RPL21, RPL22, RPL23, RPL24, RPL26, RPL26L1, RPL27, RPL3, RPL30, RPL31, RPL34, RPL35, RPL35A, RPL36AL, RPL39, RPL4, RPL41, RPL5, RPL6, RPL7, RPS10, RPS12, RPS13, RPS14, RPS17, RPS18, RPS20, RPS21, RPS24, RPS25, RPS27, RPS27A, RPS27L, RPS29, RPS3A, RPS4X, RPS6, RPS6KA1, RPS6KA5, RPS7, RRAGC, RRP12, RRP15, RSL1D1, RTN2, RWDD1, RWDD3, RXRA, RXRB, RYBP, S100A12, S100A8, S100P, SAAL1, SAFB2, SAP18, SAR1A, SASH3, SBF1, SBNO2, SCAP, SCFD1, SCO1, SCO2, SDAD1, SDF4, SEC11A, SEC11C, SEC61A1, SEC61G, SELL, SELPLG, SEMA4B, SEMA4D, SENP6, SERPINI1, SERTAD1, SET, SETD1B, SETDB1, SETDB2, SETMAR, SF3B4, SFXN5, SGSM2, SGSM3, SH2D1A, SH3BP1, SH3BP5L, SHKBP1, SIGLEC9, SIPA1, SIRT6, SIRT7, SKIC2, SKIC8, SLC11A1, SLC11A2, SLC12A9, SLC15A3, SLC15A4, SLC16A3, SLC16A5, SLC22A4, SLC24A4, SLC25A29, SLC25A45, SLC26A11, SLC26A8, SLC27A3, SLC2A6, SLC30A9, SLC35A1, SLC35B2, SLC35B3, SLC35C1, SLC37A4, SLC38A1, SLC39A1, SLC44A2, SLC5A6, SLC66A2, SLC75A1, SLC7A7, SLC9A1, SLC9A8, SLCO3A1, SLU7, SMARCC2, SMARCE1, SMC3, SMG5, SMPD1, SNAI3, SNAPC3, SNAPC4, SNRK, SNRPA1, SNRPB2, SNRPD2, SNRPF, SNRPG, SNTB2, SNUPN, SNX14, SNX2, SNX27, SNX4, SOD1, SORL1, SOS2, SP1, SP100, SP140, SPAG7, SPATA13, SPATA20, SPHK2, SPIRE1, SPNS1, SPRING1, SPSB3, SPTLC2, SRBD1, SRF, SRP14, SRP19, SRP54, SRPRB, SRRM2, SS18, SS18L2, SSB, SSBP1, SSH1, SSH2, SSH3, ST3GAL1, ST6GALNAC6, STAB1, STAMBPL1, STAT2, STAT3, STAT5B, STAT6, STK11IP, STK25, STK35, STK36, STK39, STK40, STRN4, STX16, STX1A, STX4, STX7, STX8, STXBP2, SUB1, SUCLA2, SUCLG1, SUGT1, SULT1A3, SUMO2, SUPT6H, SURF4, SVIL, SWAP70, SYF2, SYK, SYTL3, TAF1, TAF12, TAF1C, TAF5, TAF5L, TAF7, TAF9, TAGAP, TALDO1, TAPT1, TATDN1, TAX1BP1, TBC1D10C, TBC1D15, TBC1D2, TBC1D20, TBC1D3B, TBC1D3G, TBCA, TBCE, TBK1, TBKBP1, TBL3, TBXAS1, TCEAL4, TCEAL8, TCF25, TCIRG1, TCN2, TESK1, TFB2M, TFEB, THADA, THBS1, THG1L, THNSL1, THOC1, THOC3, THOC7, THUMPD1, THUMPD2, THYN1, TICAM1, TIGD2, TIMM23, TIMP1, TIMP2, TKT, TLN1, TLR5, TLR8, TM2D3, TM9SF1, TM9SF3, TMBIM4, TMC6, TMCO1, TMCO6, TMED10, TMEM115, TMEM120A, TMEM126A, TMEM126B, TMEM127, TMEM14C, TMEM175, TMEM181, TMEM184B, TMEM59, TMEM60, TMEM97, TMEM9B, TMOD4, TMSB10, TMUB1, TMUB2, TNFAIP1, TNFRSF14, TNFRSF17, TNFRSF1A, TNFSF10, TNFSF14, TNK2, TNPO2, TOM1, TOMM20, TOMM7, TOP2B, TOP3A, TOP3B, TP53I11, TPCN2, TPP1, TPRKB, TPT1, TRABD, TRAPPC14, TRAPPC2L, TRAPPC4, TRAT1, TRIAP1, TRIM11, TRIM13, TRIM21, TRIM25, TRIM26, TRIM27, TRIM28, TRIM38, TRIM41, TRIP4, TRPC4AP, TRPT1, TSEN34, TSLIG2, TSPAN32, TTC17, TTC27, TTC31, TTF1, TTLL4, TTYH3, TUBB, TUBGCP2, TXN, TXNDC12, TXNDC17, TXNDC9, TYK2, TYW2, TYW3, UAP1L1, UBA7, UBC, UBE2E1, UBE2G1, UBE2V2, UBE3A, UBL5, UBR4, UBTD1, UCHL3, UFC1, UFM1, UFSP2, UGP2, ULK1, UNC119, UNC13D, UNC50, UPF1, UPF3A, UPF3B, UPRT, UQCRB, UQCRC2, UQCRH, UQCRQ, USF1, USO1, USP11, USP16, USP21, USP34, UTP14A, UTP6, VAMP1, VAMP7, VAMP8, VARS2, VBP1, VCL, VDAC3, VPS29, VPS33B, VPS36, VPS37B, VPS37C, VPS39, VPS52, VPS8, VRK1, VSIG4, WAS, WBP2, WBP4, WDFY2, WDR1, WDR12, WDR33, WDR37, WDR6, WDR73, WDR75, WDR81, WDR86, WWC3, WWP1, WWP2, XAB2, XPO6, XYLT2, YIPF6, YJU2B, ZBED5, ZBP1, ZBTB20, ZBTB43, ZC3H12A, ZC3H15, ZCCHC17, ZCCHC7, ZCCHC9, ZDHHC12, ZDHHC16, ZDHHC7, ZDHHC8, ZFYVE19, ZFYVE26, ZMAT2, ZMYND11, ZMYND15, ZNF132, ZNF146, ZNF148, ZNF169, ZNF17, ZNF195, ZNF20, ZNF219, ZNF22, ZNF23, ZNF26, ZNF264, ZNF282, ZNF30, ZNF302, ZNF319, ZNF324, ZNF341, ZNF35, ZNF350, ZNF362, ZNF384, ZNF385A, ZNF417, ZNF426, ZNF439, ZNF467, ZNF480, ZNF500, ZNF540, ZNF559, ZNF562, ZNF598, ZNF613, ZNF615, ZNF622, ZNF646, ZNF668, ZNF672, ZNF688, ZNF692, ZNF700, ZNF707, ZNF721, ZNF746, ZNF76, ZNF770, ZNF787, ZNG1E, ZNHIT3, ZSCAN16, ZW10, ZYG11B, ZYX, ZZEF1

Column: 41598_2020_60595_MOESM3_ESM.xlsx-Table_S2-Gene
Caption: Supplementary Table 2
Genes (334): ABCA2, ABHD13, ABHD4, ABHD6, ACOX3, ACSL3, ACTR3B, ACVR1C, ADAM28, ADNP, ADPGK, AHCY, ALPK1, AMOT, ANKRD27, ANXA1, ANXA4, AOC3, AP1B1, AQR, ARFIP2, ARHGAP21, ARPC5L, ASPH, ASPHD2, ASPSCR1, ATP11C, ATP6V0C, AVPI1, B3GNT8, BBC3, BCL7A, BST2, C1QA, C9orf78, CA5B, CABIN1, CARD8, CARD9, CCDC127, CCR1, CD300C, CD320, CD47, CD59, CEBPE, CFP, CKAP5, CKS1B, CLDND1, CLEC4E, CLEC5A, CLIC2, CLIP4, CLMB, CMTM7, CORO2A, CPEB2, CPEB3, CREBBP, CRK, CSF3R, CTSW, CXCL16, CYBA, CYP4F3, CYP4V2, DAPK3, DCK, DDI2, DEFA3, DEFA4, DEGS1, DEK, DENND2B, DENND4A, DGCR2, DHRS7B, DOCK8, E2F4, EDF1, EGLN2, EIF4EBP1, ENTPD4, ERGIC2, ERLIN2, ESRRA, ETV3, EXOC7, F8, FAM76A, FAM91A1, FASLG, FAU, FBXL15, FBXL6, FBXO4, FCER1A, FEN1, FGD3, FHIT, FLT3LG, FOXN3, FPR2, FRAT1, FRG1, FRYL, GCC1, GCDH, GCNT1, GDPD5, GLT8D1, GMDS, GNA15, GNAL, GNG11, GRB2, GTF2H3, H4C2, HAPLN3, HDAC5, HEG1, HM13, HMGCS1, HRAS, HSD17B12, HTRA1, IFITM3, IFNGR2, IFRD2, IGSF8, IL11RA, IL18RAP, IL1R2, IL1RAP, INTS7, IQSEC2, IRAK4, ISCA1, ITFG1, ITM2C, JAK3, JUND, KBTBD8, KCNH2, KCNJ2, KCNK3, KIAA0319L, KLHL20, KRI1, LACTB2, LAMP3, LATS2, LCORL, LILRA4, LIMS1, LMNB2, LPGAT1, LRIG1, LRP1, LRRN3, LTBP1, LYAR, LYSMD2, MAGED1, MAP1A, MAP3K3, MAPK3, MBIP, MCM2, MCTP2, MCTS1, MED13L, MEI1, MGAT1, MMP14, MMRN1, MNT, MORC4, MOSPD3, MR1, MTMR11, MTMR9, MXD4, NAMPT, NANP, NCF2, NCF4, NFIX, NHSL2, NMNAT1, NPAT, NPLOC4, NSMCE1, NT5DC1, NUP107, OGG1, OSBPL9, OSTF1, OVCA2, P2RY14, PAF1, PANK2, PAOX, PELI2, PELP1, PFKFB3, PFKFB4, PFKL, PGM1, PGM2L1, PHF21A, PITPNA, PLXND1, PPM1G, PPM1K, PPP1R12C, PPP1R3D, PPP1R3E, PPP2R5B, PPP6C, PRDM1, PRDM10, PROS1, PTER, PTK2, PTPN18, PTPRJ, PYCARD, PYGM, QRICH1, RAB11A, RAB28, RAB34, RAPH1, RBM34, REPIN1, RER1, REST, RGPD2, RGPD4, RGS10, RGS19, RIF1, RIMS3, RNASET2, RNF130, RNF135, RNF167, RNF25, RORA, RP9, RRAS, RSBN1L, RTN4, S100A13, SAP130, SAP30BP, SAR1A, SCCPDH, SDCCAG8, SERINC3, SERPINB2, SERPINB6, SIGLEC7, SIPA1L3, SKI, SLC22A15, SLC22A7, SLC25A45, SLC27A1, SLC2A3, SLC2A4RG, SLC6A8, SMG1, SNRPA, SNUPN, SNX11, SON, SPAG16, SPP1, SPTLC2, SRPK2, STAB1, STAG3, STIL, STK17B, STX4, STXBP4, STYX, SUMF1, SYF2, TET3, TGFB1, TINF2, TLR10, TLR2, TLR4, TM2D1, TM7SF2, TM9SF3, TMCO1, TMEM33, TMEM38A, TMEM79, TMEM86A, TMIGD2, TNFRSF10C, TNFSF10, TPD52, TPST2, TRIM26, TSLIG3A, TXNRD2, UBR4, UBTD1, UPB1, USP16, VBP1, VEGFB, VPREB3, WHR1, YIPF5, YWHAB, ZBTB38, ZFP36L1, ZNF12, ZNF14, ZNF282, ZNF517, ZNF524, ZNF747, ZNG1A, ZW10

Column: 41598_2020_60595_MOESM5_ESM.xlsx-Table_S4-Gene
Caption: Supplementary Table 4
Genes (696): ABCA2, ABTB1, ACAD8, ACADM, ACAT1, ACAT2, ACIN1, ACSS2, ACTN4, ACTR10, ACVR2B, ADAM8, ADAR, AGPS, AGTRAP, AIF1, AK2, AKNA, ALDOA, ALG13, ALG5, ANAPC10, ANAPC13, ANKFY1, ANKRD11, ANKS1A, ANXA1, AP1G2, APBB1IP, APEX2, APH1B, APIP, APLP2, ARHGAP27, ARHGAP9, ARHGEF2, ARID3A, ARMCX6, ARPC3, ASL, ASNSD1, ATG16L2, ATG3, ATG4C, ATP2A2, ATP6AP1, ATP6V0B, ATP6V1D, ATP6V1E1, ATP6V1G1, ATXN1, AVIL, B2M, BAG4, BCCIP, BCL2A1, BEST1, BEX2, BEX4, BICD2, BLCAP, BNIP1, BOLA3, BRPF1, BRSK1, BSDC1, BTBD10, BTF3, BTLA, BUD31, C1orf162, CALM2, CAPN1, CARD8, CBL, CBX4, CCDC12, CCDC25, CCDC34, CCDC90B, CCDC97, CCND3, CCNK, CCT2, CD163, CD226, CD3D, CD53, CD72, CD79B, CDC26, CDC42SE1, CDK5R1, CDK5RAP3, CEBPB, CEBPD, CEBPZ, CEP350, CETN2, CFAP68, CFDP1, CFL1, CFLAR, CHD2, CHFR, CISD1, CKAP5, CKLF, CKS1B, CKS2, CLC, CLEC4A, CMTM2, CNBP, CNDP2, CNNM3, COASY, COMMD1, COMMD3, COMMD6, COMMD8, COPA, COPS4, COPS5, COQ5, COX17, COX6A1, COX6C, COX7A2, COX7B, COX7C, COXFA4, CREBBP, CRIPT, CRISPLD2, CRTC2, CRYZL1, CSAD, CSF2RA, CSF3R, CSNK1G2, CST3, CTNNA1, CTSS, CUTC, CWC15, CWF19L2, DAAM2, DAGLB, DARS1, DBI, DCTN6, DCUN1D5, DDX1, DDX50, DENND1C, DENND3, DGAT1, DGKD, DGKQ, DHX16, DLG4, DNAJA1, DNAJC7, DNAJC8, DNAJC9, DOCK2, DPAGT1, DPH3, DPH5, DPM1, DPY30, DRG1, DVL3, DYNC1H1, DYNLT3, DYRK4, EBNA1BP2, ECHDC3, EDEM2, EEF1A1, EEF1B2, EEF1E1, EFHD2, EIF3D, EIF3E, EIF3M, EIF4G1, ELF4, ELMO2, ELOVL1, EMG1, EML4, ENO1, ENSA, ENY2, ERH, ESD, ETFA, EXOC7, EXOSC1, EXOSC7, EXOSC9, FABP5, FAM107B, FAM131A, FASTKD2, FCER1A, FES, FGD3, FGR, FHOD1, FKBP5, FKTN, FLOT2, FLT3, FNBP1, FRG1, FXR1, GATAD2A, GATAD2B, GDI1, GEMIN6, GIMAP7, GLA, GMFG, GMIP, GNL2, GNL3, GNS, GORASP1, GPBP1, GPR18, GTF2A2, GTF2B, GTF2E2, GTF2H5, GTF3C2, H2AZ1, H2BC21, HACL1, HAT1, HCK, HCLS1, HELZ, HEMK2, HINT1, HK3, HLA-A, HLA-DOB, HLA-G, HNRNPH2, HSBP1, HSDL1, HSP90AA1, HSPA1A, HSPA1B, HSPA1L, HSPE1, IAH1, ICAM3, ID3, IGBP1, IGF2R, IKBKB, IKBKG, IL18, ILF2, INTS12, INTS3, IQSEC1, IRAK1, IRF9, ISY1, ITGA5, ITGAL, ITGAM, ITGAX, ITGB2, ITPK1, JUND, KATNIP, KCNH3, KCTD12, KIAA1143, KIF1B, KIF21B, KLF2, KLF6, KLRB1, KRCC1, LARP7, LATS2, LCOR, LDHB, LILRA2, LILRA6, LILRB1, LILRB3, LMF2, LPP, LRP10, LRP3, LSM1, LSM14A, LSM3, LSM5, LSM7, LTB4R, LTV1, LYN, LYPLAL1, LYRM2, MAGOH, MAN2A2, MAN2B2, MAPK7, MAPK8IP3, MAST3, MBD6, MCTS1, MDH1, MED12, MED31, MEGF9, METAP2, METTL5, MICAL1, MITD1, MIX23, MKNK1, MMP25, MNT, MPHOSPH10, MRPL13, MRPL15, MRPL17, MRPL20, MRPL21, MRPL22, MRPL3, MRPL32, MRPL33, MRPL36, MRPL39, MRPL42, MRPL48, MRPL50, MRPL51, MRPL54, MRPS17, MRPS18C, MRPS21, MRPS22, MRPS28, MRPS33, MTCH1, MTHFS, MTIF2, MTIF3, MTMR3, MYADM, MYH9, MYL6, MYO18A, MYO1F, MYO1G, MYO9B, NBEAL2, NDE1, NDST2, NDUFA1, NDUFA8, NDUFB2, NDUFB3, NDUFB6, NDUFS3, NDUFS4, NDUFS5, NDUFV2, NFKB1, NFKBIA, NGDN, NGRN, NISCH, NLRC5, NLRP6, NME7, NOL12, NOL6, NPC2, NPEPL1, NSMCE1, NT5C2, NUCB2, NUDT2, NUDT22, NUP37, NXF1, OCIAD2, OSCAR, P4HB, PABPN1, PADI4, PARL, PARP4, PATL1, PCBP1, PDCD10, PEPD, PFDN1, PFDN5, PFKFB4, PGK1, PHF20L1, PHF23, PHF6, PIAS1, PIGK, PIGT, PILRA, PITPNM1, PLCB2, PLEKHG3, PLOD1, PLOD3, PLRG1, POFUT2, POLR2A, POLR3GL, POMP, PPA1, PPHLN1, PPIE, PPIG, PPM1M, PPP1R14B, PPP2R3C, PRCP, PRDX1, PREX1, PRIM1, PRKAG1, PRKCD, PRKD2, PRMT1, PRPF18, PSAP, PSD4, PSMA2, PSMA3, PSMA4, PSMA6, PSMB1, PSMB7, PSMC2, PSMC6, PSMD10, PSMD14, PSMD4, PSME1, PTBP1, PTPRE, PTRH2, PWP1, PYGB, QSOX1, RAB24, RAB40C, RAC2, RAD51C, RAN, RARS1, RASGRP3, RBM10, RBM22, RBM23, RBM3, RBM34, RBM6, RBX1, RDH14, REC8, REM2, REXO2, RGL2, RGS10, RGS14, RGS19, RHOA, RILPL1, RIOK2, RIT1, RNF170, RNF44, RPA3, RPAIN, RPAP3, RPL11, RPL12, RPL17, RPL21, RPL23, RPL24, RPL26, RPL26L1, RPL27, RPL3, RPL30, RPL31, RPL34, RPL35, RPL35A, RPL36AL, RPL39, RPL4, RPL41, RPL5, RPL6, RPL7, RPLP0, RPS10, RPS12, RPS14, RPS17, RPS20, RPS24, RPS25, RPS27, RPS27A, RPS27L, RPS29, RPS3A, RPS4X, RPS6, RSL1D1, RUSC1, RWDD1, RWDD3, S100A10, S100A8, SAFB2, SAR1B, SBF1, SBNO2, SCAP, SCFD1, SEC11A, SEC11C, SEC24C, SEC61A1, SELPLG, SEMA4B, SEMA4D, SERPINA1, SERTAD1, SF3B4, SF3B5, SH2D1A, SH3TC1, SHISA5, SIN3B, SIPA1, SKIC8, SLC11A1, SLC15A4, SLC26A8, SLC44A2, SLC45A4, SLC75A1, SLC7A7, SLC9A1, SLC9A8, SLU7, SMAP2, SNRPB2, SNRPD2, SNRPG, SNRPN, SNTB2, SNURF, SNX2, SOD1, SORL1, SP1, SPAG7, SPEN, SRP14, SRP19, SRPRB, SRRM2, SS18L2, SSB, SSBP1, SSH2, STAB1, STAT2, STAT6, STX8, SUB1, SWAP70, SYTL3, TACC3, TAF12, TALDO1, TAPBP, TAX1BP1, TBC1D10C, TBC1D2, TBC1D20, TBC1D2B, TBCA, TCEAL4, TCEAL8, TCIRG1, THOC3, THOC7, TIMM23, TLN1, TM9SF3, TM9SF4, TMC4, TMCO1, TMEM126A, TMEM154, TMEM60, TMEM87A, TMSB10, TNS3, TOMM7, TOP1MT, TPST1, TPT1, TRAPPC14, TRAPPC2L, TRAPPC4, TRAT1, TRERF1, TRIM21, TRIM56, TRIP4, TRPM2, TSLIG1, TSPAN14, TSPAN32, TUBA4A, TXN, TXNDC12, TXNDC17, TXNDC9, TYK2, UBE2E1, UBE2T, UBE2V2, UBL5, UCHL3, UFC1, ULK1, UNC13D, UPF3B, UQCRC2, UQCRH, UQCRQ, USP3, UTP6, VAMP7, VAMP8, VCAN, VDAC3, VDR, VIM, VPS37B, VRK1, WAS, WDFY2, WDR37, XPO6, YEATS2, YIPF3, ZBTB16, ZC3H15, ZC3H4, ZCCHC17, ZCCHC7, ZMAT2, ZNF189, ZNF23, ZNF264, ZNF281, ZNF319, ZNF350, ZNF615, ZNF622, ZNF766, ZNHIT3, ZZEF1
